Paper: PMC10231643 (part 1 of 8)
Source: Rummagene, which extracts columns of genes from supplementary tables. Genes are given as human symbols even where the study used another organism, and not in the table's order.

Column: Table_11.XLSX-Regulated_circRNA-Unnamed_6
Caption: showing a fold-change larger than 1.5 with a p-value smaller than 0.05 (Table 4; **Supplementary Table 11**)  Click here for additional data file
Genes (234): AAGAB, ACER2, ADAM32, ADCY2, ADGRL3, AGGF1, AGK, AGTPBP1, ANKS1B, ANO4, ANXA5, AP3B1, ARHGAP26, ARHGAP32, ARHGEF26, ARPP21, ASCC3, ASH1L, ASPH, ASXL1, ATF1, ATF7IP, ATG4C, ATP8A1, ATP9A, ATP9B, ATRX, ATXN7, AUTS2, BARD1, BMPR2, BRAP, CACNA2D1, CACNA2D3, CANX, CAPRIN1, CCAR1, CCDC126, CCDC146, CCDC91, CCSER2, CDC14B, CDK14, CDK17, CEP70, CFAP210, CHD2, CLASP1, CLASP2, COL24A1, COP1, COX5A, CRBN, CRIM1, CSGALNACT2, CTNNA3, CTTN, CWC27, DEK, DNAH14, DOCK1, DOCK4, DPYSL2, ELF1, EML5, ENOPH1, ERBIN, ERC1, EXOC6, EYA1, FARSA, FBXO25, FIG4, FNDC3A, FRA10AC1, FRYL, GAB1, GAN, GIGYF2, GLCE, GLI3, GLIS3, GRIN1, GRIN2A, GRIP1, GULP1, HAGH, HECTD1, HECW2, HMGCL, HNRNPA2B1, HNRNPU, HOMER1, HPS5, INO80, IPO7, KCNMA1, KDM4C, KDM5A, KHDRBS2, KLHL24, LARP4, LPAR3, LPGAT1, LRBA, LYRM7, MAGI2, MAN2A1, MAP2K4, MCF2L2, MED13L, MFN1, MLLT3, MLYCD, MOBP, MON2, MRPL30, MVB12B, MYCBP2, MYO10, MYT1L, NALCN, NARS2, NCOA1, NECTIN3, NFATC3, NPM1, NRXN1, NUDC, OTUD7B, PAK3, PARN, PCMTD1, PDE3B, PDE8A, PDIA6, PDS5A, PEAK1, PHACTR4, PHF14, PICALM, PIK3C2A, PIK3C3, PIP4K2A, PLD1, PLEKHA5, POLDIP2, POLR3C, POLR3G, PPFIA1, PPM1B, PPP2R2B, PRELID2, PTK2, PTPN11, PTPRA, PTPRK, PUM2, QDPR, QKI, RABGAP1, RALY, RAPGEF6, RARS1, RBM39, RERE, RHOBTB3, RIMS2, RNF170, RPS6KC1, RSBN1L, RTN4, SAFB, SCAPER, SCFD1, SGMS1, SH3GLB1, SLC39A12, SLC8A1, SMAP1, SNAP23, SNTG1, SNX27, SORBS1, SOX13, SPATA6, SPATA7, SPECC1L, SPIRE1, SRSF4, ST18, STAG1, STIP1, STRN3, STX5, SUZ12, SYCP2L, SYNC, TAMM41, TASOR, TET1, TIA1, TJP1, TLK1, TM9SF3, TMED2, TMEM181, TMEM192, TP53BP1, TRMT1L, TTLL1, TUT4, TXNDC16, U2AF1, UBE2D2, UBE2Q2, UBE4B, UBR5, USP15, USP34, VMP1, VRK2, YARS1, ZBTB11, ZBTB44, ZC3H13, ZC3H7B, ZFP2, ZMYM4, ZNF577, ZNF638, ZNF83, ZNF91, ZZZ3

Column: fnmol-16-1141079.nxml--Unnamed_4
Caption: genes also strongly express circRNAs, some of which change their expression during AD progression (**Table 3**)  The most abundantly expressed circRNAs in entorhinal cortexcircCDR1-asMAN1A2MAP7NBPF1CDYLSMARCA5RIMS1TMEFF1EXOC6BDPYSL2SLC8A1UBE2KUBXN7ZNF609PHF21ASNTG1LPGAT1CDYL2HIPK3
Genes (5): FCGR2B, FOSL1, HBG2, MAFF, OSGIN1

Column: fnmol-16-1141079.nxml--Unnamed_5
Genes (5): EFHB, HBG2, HLA-DRB5, METTL27, NPY2R

Column: fnmol-16-1141079.nxml--Gene_symbol; fnmol-16-1141079.pdf-5-Gene_symbol
Genes (18): CDYL, CDYL2, DPYSL2, EXOC6B, HIPK3, LPGAT1, MAN1A2, MAP7, NBPF1, PHF21A, RIMS1, SLC8A1, SMARCA5, SNTG1, TMEFF1, UBE2K, UBXN7, ZNF609

Column: Table_8.XLSX-Feuil1-Symbol; Table_6.XLSX-Feuil1-Symbol
Caption: or ≥0.8, but only ten of them correlate with Braak stages in temporal cortex **Supplementary Table 8**  Click here for additional data file
Genes (762): AASS, ABCA1, ABCA6, ABCB1, ABCB10, ABCC5, ABHD4, ABLIM3, ABR, ACAP3, ACOT7, ACTA1, ACTMAP, ACTN1, ADAM11, ADAMTS14, ADAMTS2, ADAR, ADGRF5, AFF4, AGFG1, AGO1, AGO4, AGPAT3, AHCYL2, AHI1, AK5, AKAP13, AKR1E2, ALG13, AMPD2, ANAPC10, ANAPC5, ANKRD10, ANKRD28, ANKRD36C, ANTKMT, AP1G2, AP1S2, AP3S1, APOL3, ARHGAP21, ARHGEF10, ARHGEF11, ARHGEF16, ARHGEF17, ARHGEF33, ARL16, ARL6IP1, ARSG, ARSJ, ARV1, ARVCF, ARX, ASAP3, ASB8, ASCC1, ASPDH, ATAD1, ATG2B, ATG4B, ATM, ATP10A, ATP13A4, ATP5MJ, ATP6V0A2, ATP6V0E2, ATP8B2, ATP9B, ATXN1, AURKC, AXIN1, AZI2, B3GNT4, BAG5, BAX, BAZ1A, BCAS1, BCAS3, BCHE, BCL2A1, BET1, BICD1, BSG, BTK, BTN3A3, BZW1, C17orf107, C17orf113, C1RL, C1orf35, CACNA1C, CACNA1D, CAD, CALM3, CALML4, CAPS2, CARMIL2, CARMIL3, CARS1, CASP4, CAT, CBY1, CCAR1, CCDC136, CCDC138, CCDC14, CCDC154, CCDC17, CCDC188, CCDC191, CCDC22, CCDC3, CCDC66, CCDC7, CCDC78, CCDC88A, CCDC93, CCNB1IP1, CCZ1, CD163L1, CD274, CD276, CD37, CD44, CDAN1, CDC25B, CDH12, CDH6, CDK14, CDNF, CEBPZOS, CELF1, CENATAC, CEP290, CEP57, CEP63, CEPT1, CFAP119, CFAP36, CFAP43, CFAP44, CFAP69, CFAP92, CFLAR, CHIT1, CHLSN, CHRD, CKMT2, CLASP2, CLCN3, CLCN7, CLDN5, CLEC7A, CLGN, CLTCL1, CLXN, CNIH3, CNOT7, CNOT9, CNPY3, CNPY4, CNR1, CNTNAP3, COG2, COG5, COL4A3, COL7A1, COMMD6, CPAP, CREM, CRIP3, CRTC2, CSMD2, CXCL1, DCLK2, DCST2, DECR1, DEGS1, DENND1C, DENND4C, DERL3, DGKD, DHRS4L2, DIMT1, DIXDC1, DLG1, DLGAP4, DLL3, DNAAF11, DNAH14, DNAH6, DNAI1, DNAI7, DNAJC17, DNAJC24, DNHD1, DOCK4, DOCK8, DPEP2, DPH7, DST, DUOX1, DVL3, EBAG9, ECI2, ECT2, EDN3, EFEMP2, EGLN1, EHD2, EIF2B5, ELF1, ELL3, ELMOD3, EMC3, EML2, EML3, ENO1, ENOSF1, EOGT, EP400, EPC1, ERBB3, ERBB4, EVI2A, EVL, EZH2, FAAP20, FAM193A, FAM219B, FAT1, FBH1, FBXL18, FBXW5, FBXW9, FGFR2, FHAD1, FHIP2B, FHOD1, FILIP1, FKBP11, FKBP14, FKTN, FNTA, FOLH1, FUBP1, G3BP1, GABPB2, GALNT10, GAPDH, GAPVD1, GCNA, GDPD2, GEMIN8, GEN1, GHDC, GINS1, GIT2, GK, GKAP1, GLIPR1L2, GLOD4, GLT8D1, GNAL, GNRH2, GOLGA8A, GPC5, GPR153, GPR83, GRAMD1A, GRIP2, GSE1, GSTA4, GSTT1, HACD2, HBP1, HCN3, HDAC6, HERC4, HERPUD2, HIC1, HIF3A, HIP1R, HLA-F, HNRNPA1L2, HNRNPLL, HR, HSD3B7, HSPB1, HUS1, HYDIN, IDI1, IDNK, IDUA, IFI35, IFTAP, IGDCC3, IKBKB, IL10RA, IL17RE, IL18, IMPA2, IMPDH1, ING5, INTS1, INTS10, ISOC2, ITFG2, ITGA10, ITGA2B, ITGA7, ITGB7, ITPKC, JAK3, KANSL3, KCNQ4, KDM4C, KHDRBS2, KIAA0319, KIAA1549, KIF22, KLF8, KMT5A, KRABD5, KRAS, KSR1, L1CAM, LARP1B, LAYN, LILRA1, LILRB1, LIMCH1, LMF1, LMTK3, LONP2, LOXL3, LPAR4, LRCH3, LRIG3, LRP2, LRRC24, LRRC27, LRRC63, LRRC8B, LRRFIP1, LRRFIP2, LTA4H, LTO1, LUC7L, LYVE1, LZTS3, MALT1, MAMDC4, MAP3K1, MAP3K21, MAP6, MAP7, MAPK11, MAPKBP1, MAST2, MAU2, MBD4, MBLAC1, MCCC1, MCCC2, MCM3AP, MEAF6, MED12, MED22, MEGF11, MEGF6, MEIS1, MFF, MFN1, MIB2, MICOS13, MICU3, MID2, MIIP, MIS12, MLLT10, MMEL1, MMS22L, MOB1B, MPDZ, MPI, MPPE1, MPZ, MRAS, MRFAP1L1, MROH6, MRPS2, MSL2, MTMR1, MTR, MYCBPAP, MYO15A, MYO15B, MYO1C, MYO7A, N4BP2L1, NAALADL1, NABP1, NADK, NAGK, NBEAL2, NBPF15, NCAM1, NDOR1, NECTIN1, NEIL1, NEK1, NEK8, NEU4, NFATC4, NFKB2, NKAIN4, NOL6, NOL8, NOP14, NOP2, NOP56, NOTUM, NOXA1, NPHP4, NPRL2, NPY5R, NR4A3, NRG2, NRXN3, NUDT5, NUP153, NWD2, NXPH3, OCM, ODF2L, OLFM3, OLR1, ORMDL1, OSBPL9, P2RX6, PALLD, PAM, PAPLN, PARP11, PCK1, PCM1, PCNX3, PDIA3, PDK1, PDZD7, PEX5L, PGAP2, PGM3, PHACTR2, PHC1, PHF7, PHF8, PHKG1, PHKG2, PI16, PIANP, PIAS2, PIDD1, PIGP, PIP5K1C, PJVK, PLAU, PLEKHA1, PLS3, PNMA5, PNO1, PNPLA6, POLM, POLR1B, POLR2H, POU2F1, PPARA, PPFIBP2, PPM1F, PPM1K, PPP2R2D, PPRC1, PRB2, PRC1, PRIMPOL, PRKAB2, PRKAR1A, PRKCA, PRMT1, PRMT8, PRMT9, PROM2, PRPF3, PRPF39, PSME3IP1, PTBP1, PTHLH, PTPN5, PTPRK, PXN, QRICH2, RAB5A, RAB9B, RABL2B, RACGAP1, RAD52, RAF1, RAI14, RANBP1, RAPGEF3, RASGRP2, RBM15, RBM18, RBM28, RBPMS, RCOR3, RECQL4, REEP4, REV3L, RFC4, RGS17, RHBDD1, RHBDF2, RHCG, RIBC1, RIC8B, RINL, RIPOR1, RNASEH1, RNF13, RNF17, RNF207, RNMT, RPAIN, RPS18, RPS6KA5, RPS9, RTTN, RWDD2A, RYR3, SAMD9L, SANBR, SCAMP2, SCARB1, SCMH1, SCPEP1, SCRIB, SCUBE2, SDS, SEMA3B, SERHL2, SETD4, SFSWAP, SGIP1, SGSM3, SH3GL3, SHANK3, SHOC2, SIGLEC10, SIN3B, SIRAL2, SIRPB2, SIRT5, SLC13A3, SLC14A1, SLC25A12, SLC25A13, SLC25A14, SLC25A17, SLC25A23, SLC25A29, SLC25A39, SLC26A6, SLC29A2, SLC2A4RG, SLC33A2, SLC35D4, SLC38A7, SLC38A9, SLC43A1, SLC46A3, SLC49A3, SLC49A4, SLC4A7, SLC4A8, SLC5A11, SLC5A6, SLC6A6, SLC75A1, SLC7A2, SMAD7, SMIM17, SMIM5, SMN1, SNRPA1, SNX22, SNX3, SORBS2, SORCS2, SOX13, SPAG1, SPATS2, SPDYE18, SPEG, SPRY2, SPTBN5, SPTSSB, SREBF2, SRRM3, SRSF11, SRSF2, SSBP1, SSX2IP, ST3GAL5, ST6GALNAC3, STARD8, STARD9, STAT5A, STAT6, STK3, STK33, STKLD1, STXBP2, SUSD2, SVIP, SWI5, SYNE3, SYNE4, SYPL2, SZT2, TAB2, TAF1D, TAMALIN, TARP, TATDN3, TBC1D16, TCTN1, TDRD10, TDRD5, TDRD9, TEAD1, TECTA, TESK1, TFB1M, TFIP11, TGS1, THOC1, THUMPD1, TIAL1, TKT, TMCO6, TMEM106C, TMEM129, TMEM170A, TMEM177, TMEM214, TMEM234, TMEM255B, TMOD1, TMOD3, TMPO, TMX1, TNFRSF11A, TNFRSF4, TPRA1, TPRKB, TRA2A, TRABD, TRIM13, TRIM22, TRIM3, TRIM33, TRIM46, TRIM66, TRIM9, TRMT13, TRMT2A, TRO, TRPM6, TSPAN17, TTC19, TTC21A, TTC7A, TTC9C, TTLL4, TUBA1A, TUBB3, TUBGCP4, TXNL4A, TYK2, TYMS, TYRO3, TYW5, UBA3, UCKL1, UPF3A, URM1, USP21, USP28, USP40, USP54, UTP6, UVSSA, VILL, VIPR2, VPS29, VPS41, VPS53, VSX1, VWA3A, WDR27, WDR62, WDR75, WDR91, WDR97, WNK1, WRAP73, XPO6, XRCC3, YAE1, ZBTB18, ZBTB35, ZBTB41, ZDBF2, ZDHHC1, ZFC3H1, ZFP36L1, ZFYVE19, ZFYVE28, ZHX3, ZKSCAN4, ZKSCAN5, ZNF138, ZNF226, ZNF239, ZNF25, ZNF274, ZNF300, ZNF320, ZNF322, ZNF326, ZNF391, ZNF397, ZNF530, ZNF536, ZNF552, ZNF615, ZNF638, ZNF646, ZNF654, ZNF764, ZNF771, ZNF789, ZNF790, ZNF821, ZNF875, ZRANB2, ZSCAN23, ZSCAN29, ZXDC

Column: Table_7.XLSX-Feuil1-symbol
Caption: (intron 6) and NEXMIF (intron 4). The conserved regulated retained introns are shown in **Supplementary Table 7**  Click here for additional data file
Genes (99): ADCYAP1R1, AIFM1, ARHGAP17, ARHGAP39, ARHGEF40, ATOSA, BMP1, C2CD5, CACNA1A, CACNA1C, CACNA1G, CALU, CAMK2D, CCNL1, CDK17, CDKN2AIP, CEP43, CEP63, CHTOP, CLK4, CREBZF, CRTC2, CTNNB1, CTTNBP2, DLG1, DLGAP4, EEF1D, EML5, EZH2, FAM76B, FGFR2, FLOT2, FYN, GRIA1, GRIA2, GRIA3, GRIA4, GRIK1, GRIN1, HCN3, HNRNPL, HRH3, KCNC2, KCNC3, KCNH6, LRRTM1, MACROH2A1, MARCHF7, MAT2A, MAX, MED1, MED14, METTL26, MFN1, NASP, NDEL1, NEXMIF, NFIB, NLGN3, NRDC, NUMB, ODF2, OGT, PBX4, PGAP2, PHKB, PIAS2, PKM, PLD2, PNISR, PPP1CC, PRX, RAB6A, RBM25, REV3L, RHEBL1, ROBO2, RPS6KB2, SAMD4B, SCN2A, SFSWAP, SLC25A3, SLC4A10, SLC7A2, SLC7A6, SLC8A1, SLC9A5, SRRM1, STX3, SULT4A1, SUPT20H, TCF3, TESK2, TMPO, TPM1, TPM3, UBE2D3, VEGFA, WNK1

Column: Table_5.XLSX-REGULATED_GENES-Unnamed_1
Caption: be regulated by transcriptional start site selection (Supplementary Table 2). Similarly, in temporal cortex (**Supplementary Table 5**)  Click here for additional data file
Genes (1455): A2M, AAK1, AASS, ABHD1, ABHD11, ABHD14B, ABHD2, ABL2, ACADS, ACADSB, ACAN, ACBD4, ACOT11, ACOT4, ACP2, ACSBG1, ACSF2, ACSS1, ACTR1B, ACY3, ADA2, ADAM19, ADAMTS13, ADAMTS2, ADAMTS4, ADAMTS9, ADAT2, ADCK1, ADGRL4, ADGRV1, ADHFE1, ADIRF, ADM, ADRA2B, ADSS1, AEBP1, AEN, AFAP1L1, AFF2, AFMID, AGA, AGO3, AGT, AHCTF1, AHSA1, AIF1, AJAP1, AK8, AK9, AKAP12, AKR1A1, AKR1C1, AKR1C2, AKR1C3, AKR7L, ALDH16A1, ALDH1A1, ALDH1L1, ALDH3A2, ALDH3B1, ALDH4A1, ALDH6A1, ALDH7A1, ALKBH6, ALOX5AP, AMDHD2, AMPD3, AMT, ANGPT2, ANKH, ANKMY1, ANKRD12, ANKRD36C, ANKRD37, ANKRD45, ANO2, ANO6, ANXA1, ANXA3, AOC2, AOC3, AP5S1, APC, APCDD1, APEH, APOBEC3G, APOM, APRT, AQP6, AR, ARG2, ARHGAP1, ARHGAP12, ARHGAP17, ARHGAP26, ARHGAP6, ARHGEF12, ARHGEF3, ARHGEF6, ARID5A, ARID5B, ARL16, ARMC12, ARMC2, ARMCX4, ARMH1, ARRDC1, ARSD, ARSI, ARSK, ARVCF, ASAP1, ASCL1, ASL, ASMTL, ATAD3A, ATAD3B, ATF1, ATF3, ATG2A, ATP10A, ATP10B, ATP11B, ATP13A4, ATP1B3, ATP9B, AZIN2, B3GALT2, B4GALNT1, B4GALT1, B9D1, BAG2, BAG3, BCAT1, BCKDHB, BCKDK, BCL2L12, BCL6, BEND6, BEND7, BEST4, BHLHA9, BIRC3, BLACAT1, BLM, BMAL1, BMP6, BMPR1B, BMPR2, BRD9, BRME1, BTBD16, BTBD17, C15orf62, C16orf46, C16orf86, C17orf113, C17orf67, C1orf122, C1orf159, C22orf23, C2CD2, C2CD4D, C2orf92, C5, C5AR1, C9orf40, CA14, CA4, CAB39, CABLES1, CACNA1I, CACYBP, CALB1, CALD1, CAMSAP2, CAPN13, CARNS1, CATSPERQ, CAVIN3, CBL, CCDC102B, CCDC117, CCDC122, CCDC126, CCDC149, CCDC181, CCDC191, CCDC24, CCDC57, CCDC6, CCDC62, CCDC69, CCDC71, CCDC77, CCDC78, CCN1, CCNA2, CCNE2, CCP110, CCR10, CCS, CCT5, CCT6B, CD109, CD163, CD24, CD274, CD38, CD44, CD93, CDCA3, CDH1, CDH19, CDH5, CDK5RAP3, CDK6, CDKN1A, CDKN2C, CDNF, CDPF1, CDT1, CDYL2, CEBPG, CECR2, CEMIP2, CEP126, CEP135, CEP192, CEP97, CERCAM, CERS6, CERT1, CES2, CES3, CES4A, CFAP410, CFAP53, CFAP70, CFAP74, CFAP96, CFP, CGN, CHADL, CHEK1, CHI3L1, CHID1, CHMP6, CHORDC1, CHRM1, CHRNA5, CHST15, CHTF18, CIP2A, CIRBP, CKAP2, CKMT2, CKS2, CLBA1, CLCN4, CLEC3B, CLIC1, CLMB, CLMN, CLMP, CLVS1, CMTM5, CNDP1, CNOT6L, CNP, CNST, COBL, COL20A1, COL28A1, COL4A5, COL7A1, COL9A3, COMMD4, COPE, COPS2, COPZ2, CORO1C, CORO6, COX4I2, CPNE6, CPS1, CPT2, CRACD, CRACR2B, CRB1, CREB1, CREB3L4, CRIP1, CRIP3, CRISPLD2, CRY1, CRYL1, CRYZ, CSRNP1, CST3, CTDSP1, CTHRC1, CTNNBIP1, CTSO, CTSV, CTXND1, CUEDC1, CX3CR1, CXCL12, CXCL8, CXCR4, CYB561D2, CYB5D2, CYB5R1, CYBC1, CYLD, CYP11A1, CYP2B6, CYP2C8, CYP2D7, CYP39A1, CYP4F11, CYS1, DAAM2, DACH2, DACT2, DALRD3, DAP, DCST2, DDX28, DDX60, DEDD2, DEGS2, DENND5B, DENND6B, DGKE, DGKG, DHFR2, DHODH, DHRS11, DHRS12, DHX58, DISP3, DKK1, DLK2, DLL4, DMAC2L, DMBT1, DMGDH, DMKN, DNAH17, DNAH7, DNAJA1, DNAJA4, DNAJB1, DNAJB4, DNAJB6, DNAJC10, DNAJC5G, DNPH1, DOK3, DPH6, DPYS, DRC3, DRD4, DUS2, DUSP1, DUSP19, DYNC2LI1, DYNLRB2, DYRK1B, DYSF, ECHDC2, ECSCR, EEF2KMT, EEFSEC, EFCAB11, EFCAB6, EFEMP1, EFEMP2, EFHB, EFS, EIF2AK2, EIF5, ELF1, ELOVL2, ELOVL4, EMID1, EMP3, EMSY, ENAH, ENDOU, ENDOV, ENHO, ENOSF1, ENTPD2, EPCAM, EPCIP, EPHA10, EPHX2, ERBB2, ERLN, ERMARD, ERRFI1, ESYT3, ETNK1, ETNPPL, ETV4, EXD3, EXTL1, F2R, F3, FAAH, FAAP100, FADS1, FAH, FAHD2B, FAM117B, FAM135B, FAM151B, FAM167A, FAM167B, FAM169A, FAM178B, FAM181A, FAM227B, FAM43A, FAM43B, FAM78B, FANCC, FAT4, FAXDC2, FBP1, FBXO33, FBXO36, FBXO5, FBXW8, FCGR2A, FCGR2B, FECH, FFAR1, FGF22, FGFR1, FGFR1OP2, FGFR3, FGFR4, FGGY, FHDC1, FIGN, FIGNL2, FILIP1, FILIP1L, FJX1, FKBP4, FLACC1, FLT1, FLT3, FMN1, FMO4, FNDC3B, FNIP2, FOLH1, FOLR2, FOS, FOSL1, FOSL2, FOXD4, FPGS, FRA10AC1, FREM1, FUBP1, FUOM, FUS, FUT8, FUZ, FXR1, FXYD1, FXYD4, G2E3, G3BP1, G6PC3, GABPB1, GABRA5, GADD45A, GADD45B, GAL, GALE, GALK1, GALM, GALNT12, GALT, GAMT, GAN, GBP1, GCDH, GCNA, GDF15, GDPD2, GEM, GFPT2, GGACT, GGT5, GGTA1, GIMAP7, GIPR, GJA4, GJC2, GKAP1, GLB1L, GLB1L2, GLDN, GLI3, GLIPR2, GLIS3, GLMP, GLRA3, GOLGA3, GOLT1A, GPAM, GPC5, GPD1, GPNMB, GPR12, GPR143, GPR183, GPR22, GPR37L1, GPR52, GPR6, GPR62, GPRC5C, GPRIN3, GPT2, GPX3, GRB10, GREM2, GRIN2C, GRM2, GRM5, GSAP, GSS, GSTM5, GSTZ1, GTF2E2, GUCY1A2, H2AC25, H2BC12, H2BC26, H2BC5, H6PD, HAAO, HAP1, HBB, HDAC11, HECA, HEPH, HES5, HES6, HEXD, HEY2, HGSNAT, HIBCH, HILPDA, HINT2, HIPK1, HK2, HLA-DRB1, HLA-F, HLTF, HMBOX1, HMGA1, HMGB3, HMGCL, HMGN2, HNRNPC, HNRNPH3, HOXD1, HPN, HRCT1, HSD11B2, HSD17B3, HSD17B7, HSD17B8, HSDL2, HSP90AA1, HSP90AB1, HSPA4, HSPA4L, HSPB1, HSPD1, HSPH1, HTR1B, HTR1E, HTR6, HVCN1, HYCC1, ICA1, ICAM2, ICAM3, ICAM5, IDH2, IDNK, IFI27, IFI27L2, IFI35, IFI44, IFI44L, IFRD1, IFT52, IGDCC3, IGF1R, IGFL4, IGSF6, IKBIP, IL10RA, IL11RA, IL15RA, IL3RA, ILRUN, IMPACT, INCA1, ING1, INHA, INKA1, INSM1, INTS14, INTU, IPO7, IQGAP1, IRAK2, IRAK3, IRF5, IRS1, IRS2, ISG15, ITGA10, ITGA8, ITGB8, ITPA, ITPKB, IZUMO4, JADE2, JHY, JMJD4, JMJD6, JMY, KBTBD12, KCNA5, KCND2, KCNE4, KCNG1, KCNH8, KCNJ8, KCTD15, KDM7A, KHDRBS3, KIAA0040, KIAA1755, KIAA1958, KIF11, KIF3C, KIF5A, KIF5B, KIF5C, KIRREL3, KLF5, KLF6, KLHDC9, KLHL13, KLHL18, KLHL21, KLHL29, KLHL35, KLRG1, KNTC1, KRABD3, KRT19, KRT81, L3MBTL4, LAMC1, LARP4, LATS2, LCN12, LCORL, LDB3, LDHD, LDLR, LFNG, LIMA1, LIMD1, LIMD2, LIMS2, LIN7A, LIN7B, LIN9, LIX1, LMF1, LMTK2, LOC391322, LONRF2, LONRF3, LPAR3, LPL, LRIF1, LRIG1, LRRC2, LRRC24, LRRC37A3, LRRC3B, LRRC43, LRRC61, LRRC75B, LRTOMT, LSMEM1, LSR, LST1, LTB4R2, LYPLAL1, LYRM9, LYSMD3, MAFF, MAGEE2, MAL, MAMSTR, MAN1B1, MAP10, MAP2, MAP2K3, MAP3K13, MAP3K2, MAP3K7, MAP6D1, MARCHF3, MARCKSL1, MASP1, MATN3, MCCC2, MCF2L2, MCM2, MCM5, MCTP1, MDK, MECP2, MECR, MED29, MEGF11, MEGF6, METRN, METTL27, MFAP4, MFHAS1, MFSD8, MGARP, MGAT4C, MGMT, MIF4GD, MINDY2, MIPEP, MIS18BP1, MKLN1, MKNK2, MKRN2OS, MLC1, MLLT3, MMD2, MMP28, MNDA, MOB1A, MOG, MOSPD3, MPND, MPV17L, MPZL2, MRAP2, MRGPRF, MRI1, MROH8, MRPL55, MSANTD4, MSMO1, MSR1, MST1, MSTN, MT1A, MT2A, MTBP, MTHFD2, MTHFD2L, MTR, MTRF1L, MXRA8, MYBPH, MYCT1, MYH15, MYL3, MYL5, MYO10, MYO15B, MYO5A, NAA40, NAGLU, NALF2, NAMPT, NAPRT, NBPF1, NCAN, NCOA7, NDRG2, NDUFAF3, NEB, NEDD4, NEDD9, NEK3, NEK8, NENF, NES, NETO2, NEU4, NEURL2, NEXN, NFIC, NFIL3, NFKBIA, NGB, NGFR, NHLH1, NHLRC1, NHLRC2, NHLRC3, NHSL1, NICOL1, NINJ2, NIPAL4, NIT2, NKAIN3, NKAPL, NKX3-1, NLRP3, NME9, NMRAL1, NOS3, NOXA1, NPB, NPC1L1, NPHP4, NPIPB15, NPTX2, NPY1R, NPY2R, NQO1, NR1D2, NR4A3, NRBP2, NRSN2, NSUN2, NT5C, NT5M, NUDT18, NUDT9, NUFIP2, NUP50, NUPR1, NYNRIN, OAS1, OAS3, OBSL1, ODAD3, OGFOD3, OGFRL1, OLFML3, OMD, OPALIN, OPLAH, OPRD1, OPRK1, ORAI3, OSGEP, OSGIN1, OTUD4, P2RY1, P2RY12, P2RY13, P3H2, P4HA1, P4HA2, PADI2, PAG1, PAK2, PALS1, PAMR1, PANK1, PAOX, PAPLN, PAPOLA, PAWR, PBLD, PBXIP1, PCBD2, PCBP4, PCCB, PCDH18, PCED1B, PCK2, PCYOX1L, PDE4D, PDE6B, PDGFRA, PDIA6, PDS5A, PDXDC1, PDZD2, PDZD8, PDZRN4, PEBP4, PECAM1, PELI1, PELI2, PEX10, PEX11G, PEX16, PEX5L, PEX7, PGAP1, PGAP2, PGAP3, PHC3, PHF3, PHF6, PHKG1, PHLDB1, PI16, PIGBOS1, PIGL, PIH1D2, PIM3, PIP5K1B, PIP5K1C, PJVK, PLA1A, PLAAT4, PLAC9, PLAUR, PLCB4, PLCH2, PLCXD1, PLD2, PLD4, PLEKHA3, PLEKHG3, PLEKHG4, PLEKHH1, PLEKHH2, PLEKHM3, PLIN2, PLLP, PLOD1, PLOD3, PLPP3, PLPPR1, PLS1, PLXNA2, PNLDC1, PNMT, PNPLA7, PNPT1, PNRC1, POGLUT2, POLD4, POLL, POP5, POPDC3, PPCDC, PPEF1, PPID, PPOX, PPP1R14A, PPP1R15A, PPP1R1B, PPP1R35, PPP1R3B, PPP1R9A, PPP4R3A, PPTC7, PRCD, PRELP, PREX2, PRICKLE2, PRKAB2, PRKG2, PRODH, PROM1, PRR15, PRR18, PRR22, PRR29, PRSS27, PRSS35, PRTFDC1, PSD4, PSKH1, PSMB10, PTAR1, PTEN, PTGDR2, PTGES3, PTGR1, PTGS2, PTN, PTP4A3, PTPN14, PTRH1, PTTG1, PURG, PWWP3B, PXDC1, PYCARD, PYCR2, PYCR3, PYDC1, PYGL, QDPR, RAB20, RAB27A, RAB36, RAB39A, RAB3B, RAB8B, RALGPS2, RAMP2, RANBP2, RARRES1, RASAL1, RASL10A, RASL10B, RASSF5, RBBP5, RBM3, RBM48, RBMS2, RBP1, RC3H1, REEP6, REL, RELA, REM2, RERGL, REX1BD, REXO5, RFC3, RFLNB, RGS1, RGS11, RGS16, RGS2, RGS20, RGS9, RHBDL1, RHBDL2, RHCE, RHPN2, RIC8B, RIPOR3, RLBP1, RMI2, RMND5A, RNASE1, RNASEH2A, RNASEL, RNF112, RNF145, RNF152, RNF168, RNF169, RNF32, RNF43, RNF6, RNF8, ROBO3, ROGDI, RPS6KL1, RSAD1, RSAD2, RSPO3, RSPO4, RTN4R, RTP4, RUSF1, RYR3, S100A1, S100A10, S100A13, S100A6, SACK1D, SACK1H, SACS, SAMD10, SAMD4A, SAMD9L, SAPCD2, SARDH, SAT1, SATB2, SAXO5, SC5D, SCART1, SCNN1D, SCPEP1, SCRG1, SCRN2, SCUBE2, SDS, SECTM1, SELENBP1, SEMA3B, SEMA3C, SEMA3E, SEMA3F, SEMA3G, SERPINA3, SERPINA5, SERPINE1, SERPINF2, SERPINH1, SESN1, SESN2, SEZ6L, SFR1, SFXN2, SFXN5, SGPP2, SGSH, SH3PXD2B, SHISA3, SHISA9, SIK2, SINHCAF, SIPA1L2, SIRAL2, SIRT4, SLA, SLAIN2, SLC12A9, SLC13A3, SLC13A5, SLC15A2, SLC16A1, SLC16A11, SLC1A2, SLC24A1, SLC25A13, SLC25A34, SLC25A35, SLC25A45, SLC27A3, SLC2A10, SLC2A3, SLC30A4, SLC35B2, SLC35E3, SLC35F3, SLC35H1, SLC37A4, SLC38A2, SLC38A3, SLC38A5, SLC39A14, SLC39A4, SLC44A2, SLC45A4, SLC48A1, SLC49A3, SLC49A4, SLC4A4, SLC67A1, SLC6A1, SLC6A11, SLC6A12, SLC7A1, SLC7A4, SLC8A1, SLC8B1, SLCO1A2, SLCO1C1, SLCO4A1, SLIT3, SLX4, SMG7, SMIM1, SMIM45, SMNDC1, SNORC, SNPH, SNRNP48, SNX16, SNX22, SNX4, SOAT1, SOCS7, SOD3, SORCS2, SOX17, SPAG8, SPART, SPATA25, SPATA2L, SPDYE18, SPIRE1, SPMIP6, SPON1, SPPL2B, SPR, SPRN, SPSB1, SQLE, SRBD1, SRD5A3, SREBF1, SRGN, SRPK1, SRR, SRSF10, SSH1, SSPN, ST6GALNAC1, STARD4, STING1, STIP1, STK33, STK38L, STKLD1, SUCLG2, SUGT1, SULT1A2, SUMF2, SURF1, SUV39H1, SVEP1, SYNC, SYNE4, SYNM, SYT15, TAF3, TANC2, TARBP1, TARDBP, TARS1, TASP1, TBC1D13, TBC1D8B, TBL3, TC2N, TCEA3, TCEAL9, TCN2, TCTA, TEAD2, TEAD4, TEKTIP1, TENT4B, TES, TFDP2, TFPI, TGFBI, THAP2, THBS3, THNSL2, THPO, TIAL1, TIFA, TIMP4, TINAGL1, TIRAP, TKFC, TKT, TLCD1, TLL2, TM4SF1, TM4SF18, TM7SF2, TMCC1, TMCO4, TMED4, TMEM125, TMEM128, TMEM129, TMEM134, TMEM168, TMEM175, TMEM196, TMEM223, TMEM235, TMEM255B, TMEM278, TMEM33, TMEM63A, TMEM81, TMEM88, TMEM8B, TMOD2, TMPRSS5, TMTC1, TMTC3, TNFAIP3, TNFRSF10A, TNFRSF10B, TNFRSF10D, TNFRSF12A, TNFSF10, TNPO1, TNRC6B, TNS1, TNS2, TOP1, TPBGL, TPCN2, TPPP3, TRAF1, TRAIP, TRAM1L1, TRAPPC6A, TRIM22, TRIM25, TRIM45, TRIM47, TRIM5, TRIM52, TRIM54, TRIP10, TRMT44, TRPC5, TRPM7, TRPT1, TRPV6, TSPAN15, TST, TTBK2, TTC12, TTC21A, TTC36, TTC8, TTLL9, TTYH1, TUBGCP4, TUBGCP5, TXLNG, TXNIP, TXNRD1, TYMS, TYW3, UACA, UBA7, UBALD2, UBXN7, UCP2, UEVLD, UGCG, UHRF2, UPP2, USF3, USH1C, USP31, USP40, VAT1L, VCAM1, VEGFA, VGF, VPREB3, VPS33B, VWA1, VWA3A, VWA5B2, WAC, WASL, WDR31, WDR33, WDR54, WDR73, WDR90, WDR97, WIF1, WIPF3, WNT6, WNT7B, WWTR1, XAF1, XIAP, XPO1, XPO6, XRCC3, XRN1, XRRA1, YBX3, YIF1A, YOD1, ZBBX, ZBED3, ZBTB11, ZBTB16, ZBTB38, ZC2HC1C, ZC3H12A, ZC3H12C, ZC3H8, ZDHHC12, ZDHHC22, ZDHHC9, ZFAT, ZFP92, ZFR, ZFR2, ZFX, ZFYVE16, ZKSCAN3, ZMAT1, ZMYND12, ZMYND15, ZMYND8, ZNF121, ZNF135, ZNF141, ZNF226, ZNF24, ZNF317, ZNF334, ZNF385D, ZNF396, ZNF420, ZNF44, ZNF449, ZNF460, ZNF480, ZNF483, ZNF491, ZNF500, ZNF517, ZNF536, ZNF565, ZNF596, ZNF615, ZNF638, ZNF652, ZNF662, ZNF717, ZNF770, ZNF784, ZNF789, ZNF808, ZNF845, ZNF852, ZNG1F, ZP3, ZRANB3, ZSCAN1, ZSCAN16, ZSCAN31
